Paper: PMC8215678
Source: Rummagene, which extracts columns of genes from supplementary tables. Genes are given as human symbols even where the study used another organism, and not in the table's order.

Column: fnins-15-661663.nxml--Gene
Caption: GSE24265 to identify ferroptosis DEGs. We found altogether 40 upregulated and five downregulated genes (**Table 2**)  Ferroptosis differentially expressed genes of intracerebral hemorrhageUpregulated genesCD44HSPB1BIDPANX1ACSL3SQSTM1ATF3PLIN2CRYABSLC2A3NCF2NRASFTLSCDSTAT3CAPGPTGS2DUSP1GCH1GABPB1VEGFAATF4TNFAIP3IL6SLC2A1HMOX1DDIT4MAPK1CXCL2DDIT3HSPA5CAV1CEBPGAKR1C1RPL8SESN2SAT1Downregulated genesSTMN1PRKAA2SLC2A12MAPK8KLHL24
Genes (6): ATF4, GAPDH, MAPK1, MAPK8, SLC2A1, TNFAIP3

Column: fnins-15-661663.nxml--Gene_symbol
Genes (42): ACSL3, AKR1C1, ATF3, ATF4, BID, CAPG, CAV1, CD44, CEBPG, CRYAB, CXCL2, DDIT3, DDIT4, DUSP1, FTL, GABPB1, GCH1, HMOX1, HSPA5, HSPB1, IL6, KLHL24, MAPK1, MAPK8, NCF2, NRAS, PANX1, PLIN2, PRKAA2, PTGS2, RPL8, SAT1, SCD, SESN2, SLC2A1, SLC2A12, SLC2A3, SQSTM1, STAT3, STMN1, TNFAIP3, VEGFA
